Paper: PMC5797088 (part 2 of 2)
Source: Rummagene, which extracts columns of genes from supplementary tables. Genes are given as human symbols even where the study used another organism, and not in the table's order.

Column: 41598_2018_20727_MOESM3_ESM.xls-Coding_proteins_UP_in_oocytes-Unnamed_1
Caption: Dataset 1
Genes (2383): A1CF, A2ML1, ABCA12, ABCA4, ABCB4, ABCC12, ABCC6, ABCD4, ABCG5, ABCG8, ABHD12B, ABHD3, ABI3BP, ABLIM2, ABTB3, ACCSL, ACKR4, ACTL7B, ACTL8, ACTN3, ACVR1C, ACVR2A, ACVR2B, ADAD1, ADAD2, ADAM8, ADAMTS18, ADAMTS19, ADAMTSL1, ADAMTSL3, ADARB2, ADAT1, ADCY5, ADD2, ADD3, ADGB, ADGRG2, ADGRG6, ADGRG7, ADO, ADRA2B, ADTRP, AFAP1L2, AFG2A, AGBL1, AGBL4, AGK, AGMO, AGR2, AIMP2, AIPL1, AJAP1, AK5, AK9, AKAP1, AKAP6, AKIP1, AKIRIN2, AKR1C3, AKT3, AKTIP, ALAS1, ALDH1A2, ALK, ALKBH1, ALKBH2, ALOX15, ALOXE3, ALPG, AMBP, AMOT, AMPH, AMTN, ANAPC10, ANAPC11, ANGPTL5, ANK3, ANKFN1, ANKRD10, ANKRD30A, ANKRD31, ANKRD33B, ANKRD34C, ANKRD37, ANKRD45, ANKRD46, ANKRD7, ANKS1B, ANKS4B, ANLN, ANO1, ANO3, ANO4, ANXA7, AOAH, AP1M2, AP3M2, APIP, ARFGEF3, ARHGAP11A, ARHGAP15, ARHGAP19, ARHGAP26, ARHGAP29, ARHGAP40, ARHGAP45, ARHGAP8, ARHGEF16, ARHGEF26, ARHGEF33, ARID4A, ARL13B, ARL4D, ARMC1, ARMC2, ARMC9, ARPP21, ART5, ARV1, ARX, ASAH2, ASAH2B, ASAP2, ASB2, ASB8, ASF1A, ASF1B, ASGR2, ASIC2, ASPM, ASTL, ASXL3, ASZ1, ATAD3C, ATAD5, ATG10, ATG4C, ATOSA, ATP10B, ATP13A5, ATP2B2, ATP2C2, ATP5MGL, ATP6V0A4, ATXN2, AUNIP, AURKA, AURKB, AURKC, AZIN2, B3GNT2, B4GALT6, BAALC, BACH1, BACH2, BAIAP2, BANK1, BANP, BARD1, BARHL2, BARX2, BATF2, BAZ1A, BBS4, BBS9, BCL11B, BCL2L10, BCLAF3, BCO1, BEAN1, BFSP2, BHLHE22, BICC1, BICDL1, BLCAP, BLK, BLM, BLNK, BMP15, BMP6, BMP7, BNC1, BNIP1, BOD1, BPGM, BRCA1, BRCA2, BRDT, BRI3, BRI3BP, BRINP1, BRIP1, BRME1, BRPF1, BTBD10, BTBD8, BTG4, BTNL3, BUB1B, BUD13, C10orf120, C10orf90, C11orf16, C12orf42, C12orf56, C15orf61, C16orf46, C18orf63, C19orf38, C19orf44, C19orf67, C1orf146, C1orf210, C1orf226, C1orf53, C22orf42, C2orf15, C3orf38, C3orf49, C3orf80, C4orf50, C4orf51, C5orf34, C5orf47, C6orf136, C6orf52, C7orf33, C8orf34, C9orf40, CA10, CA5A, CA6, CABYR, CACNA1A, CACNA1D, CACNA2D3, CACNB2, CACNG5, CACNG7, CACNG8, CADPS, CALB1, CALCR, CALHM4, CALML4, CALN1, CAMK2A, CAMK2G, CAMLG, CAMSAP1, CAPN13, CATSPERD, CAVIN2, CBFA2T3, CBLN4, CBX1, CBX2, CBY2, CCDC121, CCDC126, CCDC141, CCDC146, CCDC148, CCDC15, CCDC150, CCDC160, CCDC170, CCDC171, CCDC177, CCDC178, CCDC181, CCDC187, CCDC25, CCDC27, CCDC34, CCDC39, CCDC42, CCDC59, CCDC60, CCDC77, CCDC88C, CCK, CCM2L, CCNA2, CCNB1, CCNB2, CCNB3, CCNE1, CCNE2, CCNI2, CCNO, CCNP, CCNYL1, CCP110, CCR3, CCSAP, CCSER1, CCZ1, CCZ1B, CD163L1, CD36, CD38, CD82, CD83, CDA, CDC20, CDC20B, CDC25A, CDC25B, CDC25C, CDC37L1, CDC45, CDC6, CDCA2, CDCA3, CDCA5, CDCA8, CDH1, CDH17, CDH18, CDH3, CDH8, CDK15, CDK2AP2, CDK5R2, CDK7, CDK8, CDKL4, CDNF, CDR2, CDS1, CDT1, CELA1, CELA3A, CELSR1, CENPA, CENPE, CENPH, CENPK, CENPL, CENPM, CENPP, CENPQ, CENPU, CENPW, CEP128, CEP152, CEP295, CEP295NL, CEP43, CEP76, CEP78, CEP85, CERKL, CERS3, CETN3, CFAP161, CFAP184, CFAP206, CFAP210, CFAP251, CFAP298, CFAP299, CFAP47, CFAP52, CFAP53, CFAP54, CFAP58, CFAP61, CFAP65, CFAP73, CFAP74, CFAP77, CFAP92, CFAP95, CFAP96, CFTR, CGA, CGAS, CGN, CGREF1, CHAF1A, CHAF1B, CHD7, CHEK1, CHEK2, CHIC1, CHN2, CHRDL1, CHRFAM7A, CHRNA3, CHRNA7, CHST13, CHST4, CIAPIN1, CIART, CIDEC, CIP2A, CIROZ, CIRSR, CISD1, CISH, CIT, CKAP2, CKAP2L, CKMT2, CKS1B, CLCN5, CLDN10, CLDN18, CLEC10A, CLEC3A, CLEC4C, CLIP4, CLMB, CLMN, CLOCK, CLPS, CLPTM1L, CLSPN, CLTRN, CLUL1, CMTM4, CMTM8, CNBD1, CNDP1, CNGA1, CNGB3, CNKSR2, CNN1, CNNM1, CNOT11, CNOT2, CNOT6L, CNRIP1, CNTN4, CNTN5, CNTNAP2, CNTNAP4, CNTRL, COA1, COCH, COG5, COL12A1, COL22A1, COL28A1, COL6A5, COL6A6, COMMD10, COMMD6, COPRS, COX4I2, COX6C, COX8C, COXFA4L3, CPA1, CPA2, CPA6, CPAP, CPEB1, CPEB3, CPED1, CPLX4, CPNE6, CPNE9, CPS1, CPSF4L, CPXM2, CR1L, CR2, CRABP1, CRB3, CREB5, CRIPTO, CRISPLD1, CRLS1, CRMP1, CRPPA, CRY1, CRYBG2, CRYM, CRYZ, CSF1R, CSMD1, CSRP2, CSRP3, CSTF1, CSTF2, CTCFL, CTDSPL, CTNNA2, CTNNA3, CTNND2, CTRB1, CTRB2, CTSV, CTTNBP2, CUL1, CUL5, CUTC, CUX2, CWC25, CXXC4, CYP24A1, CYP2C18, CYP2S1, CYP46A1, CYP4B1, CYP4X1, CYP7B1, CYSTM1, DAAM1, DAAM2, DAB1, DAND5, DAPP1, DAW1, DAZL, DBF4, DCAF4L1, DCAF4L2, DCC, DCDC2, DCDC2C, DCHS2, DCLK2, DCLRE1A, DCLRE1B, DCP1A, DCP2, DCT, DCUN1D5, DCX, DDIAS, DDX10, DDX25, DDX4, DDX43, DDX54, DDX59, DEGS2, DENND11, DEPDC1B, DEPDC4, DEPDC7, DERL3, DET1, DGKB, DGKI, DIRAS2, DKK2, DLG2, DLG3, DLGAP2, DLGAP5, DLL3, DLX6, DMBT1, DMRT1, DMRT2, DMRTA1, DMRTB1, DMRTC2, DNA2, DNAAF11, DNAAF4, DNAH10, DNAH11, DNAH12, DNAH17, DNAH3, DNAH5, DNAH7, DNAH9, DNAI1, DNAI3, DNAI7, DNAJA1, DNAJB13, DNAJC15, DNAJC5G, DNAJC9, DNAL4, DNMT1, DNMT3B, DOC2B, DOP1A, DPEP1, DPF1, DPF2, DPF3, DPP6, DPPA3, DPPA5, DPRX, DPY30, DPYSL5, DRAXIN, DRC10, DRC11, DRC7, DSCAM, DSCAML1, DSCC1, DSN1, DTL, DTNB, DTNBP1, DTX2, DUS4L, DUSP10, DUSP18, DUSP19, DUSP29, DUSP7, DYNAP, DYNC2H1, DYNLRB2, DYNLT2B, DYNLT4, DZIP1, E2F1, E2F8, EBAG9, EBF1, EBF2, EBF3, EBLN1, ECRG4, ECSCR, ECT2, EDA, EDAR, EDN1, EEPD1, EFCAB10, EFCAB11, EFCAB5, EFCAB6, EFCAB7, EFHC2, EFHD1, EFNA5, EGF, EGFL6, EID3, EIF2A, EIF4E1B, EIF5B, EIPR1, ELANE, ELAVL2, ELFN2, ELK3, ELMO1, ELMOD1, ELOVL2, ELOVL3, ELOVL4, EMC8, EML1, EML6, EMX1, EN2, ENHO, ENPP2, ENTHD1, ENTREP1, ENY2, EOMES, EPAS1, EPB41L5, EPCAM, EPHA10, EPHA8, EPN1, EPSTI1, ERBB4, ERC2, ERCC6, ERCC6L, ERFE, ERG, ERI1, ERICH5, ERLN, ERO1B, ERVFRD-1, ERVW-1, ESCO2, ESF1, ESPL1, ESR2, ESRP1, ETFA, ETNPPL, ETV5, EVA1A, EXD1, EXO1, EXO5, EXOC3L2, EXOSC3, EXOSC7, EXOSC9, EYA1, EYA2, EZHIP, F11, F2, F9, FAAP24, FAM110A, FAM111B, FAM117A, FAM124B, FAM135B, FAM13A, FAM149A, FAM149B1, FAM151B, FAM167A, FAM169A, FAM174B, FAM178B, FAM180A, FAM181B, FAM220A, FAM222B, FAM227A, FAM228A, FAM24B, FAM3B, FAM76A, FAM81A, FAM81B, FAM9B, FAM9C, FANCD2, FANCM, FAT2, FAXC, FBLN7, FBN3, FBP2, FBXL13, FBXL16, FBXL22, FBXO15, FBXO16, FBXO27, FBXO30, FBXO43, FBXO45, FBXO47, FBXO5, FBXW12, FCHO1, FER1L6, FEZ2, FEZF2, FFAR4, FGD5, FGD6, FGF14, FGF9, FGFR2, FHIP1A, FHL5, FIGLA, FIGNL1, FKBP6, FLYWCH2, FMN1, FMN2, FMO2, FMO3, FNTB, FOLR1, FOXE1, FOXF2, FOXI3, FOXN4, FOXQ1, FOXR1, FRAT2, FRMD3, FRMPD4, FSAF1, FSIP2, FSTL5, FTCD, FTHL17, FTL, FTMT, FYB2, FYN, FZD3, GAB1, GABBR2, GABRG3, GABRP, GABRR3, GAD1, GADL1, GAL3ST1, GALNT13, GALNT14, GALNT5, GALNTL5, GALNTL6, GAS2L3, GATA3, GBP6, GBX1, GC, GCA, GCH1, GCHFR, GCNT3, GDA, GDAP1, GDF9, GDPD4, GEMIN5, GFRA1, GFRA2, GFRA3, GFY, GGACT, GGNBP2, GGT6, GHRHR, GINS1, GINS2, GINS3, GJC1, GKAP1, GLB1L, GLCCI1, GLIS3, GLRA2, GLS2, GLT1D1, GLYATL1, GLYATL3, GMCL1, GML, GMNN, GNA11, GNA14, GNAT2, GNB3, GNG2, GNPDA2, GNPTG, GOLGA6B, GOLGA8F, GOLGA8G, GOLGA8H, GOLT1A, GPAT2, GPATCH1, GPC3, GPC5, GPHA2, GPLD1, GPM6A, GPR119, GPR137B, GPR143, GPR158, GPR160, GPR18, GPR19, GPR22, GPR3, GPR37, GPR39, GPR78, GPRC6A, GRAMD2A, GRAP2, GRB7, GRHL1, GRHL2, GRHL3, GRIA1, GRIK4, GRIN2B, GRK1, GRK7, GRM4, GRM5, GRM7, GRM8, GRTP1, GSC, GSDME, GTF2B, GTSE1, GTSF1, GTSF1L, GUCY1A1, GUCY2C, GYG1, H1-1, H1-4, H1-8, H2AC1, H2AC12, H3-3B, H3C1, H3C8, H4C1, H4C2, HABP2, HAP1, HAS3, HASPIN, HAUS4, HAUS8, HBQ1, HDAC9, HDGFL1, HELLS, HENMT1, HEPHL1, HES6, HESX1, HHAT, HHEX, HHLA1, HHLA2, HIC2, HIGD1C, HINT1, HIPK4, HIRIP3, HJURP, HMGB2, HMGB3, HMGXB4, HMMR, HNF1A, HOMER2, HOOK1, HOXA1, HOXA2, HOXA4, HOXA7, HOXB7, HOXD1, HOXD8, HPF1, HPSE2, HRG, HRH2, HROB, HS6ST3, HSF2BP, HSF5, HSPA1A, HSPA1L, HSPA4L, HSPBAP1, HTR2A, HTR2C, HTR3C, HTR4, HTR5A, HYAL4, HYDIN, HYLS1, ICA1, IER3IP1, IFNB1, IFNW1, IFT25, IFTAP, IGDCC3, IGF2BP3, IGFLR1, IGSF10, IGSF9, IL12B, IL17B, IL17C, IL17RD, IL1RAPL1, IL1RAPL2, IL23A, IL23R, IL2RA, IL31, IL34, IL4, IL40, IL5RA, IL9, ILDR2, IMMP1L, IMPG1, INA, ING3, INPP4B, INPP5E, INPP5F, INSC, INSL6, INTS8, IPO8, IQCB1, IQCH, IQCJ, IQGAP2, IQUB, IRAG1, IRAG2, IRAK1BP1, IRAK2, IRF6, IRF8, IRGM, IRX4, ISL1, ISOC1, ITGA4, ITGA8, ITGAE, ITGBL1, ITIH2, ITPR3, ITPRID1, IWS1, IZUMO1R, IZUMO2, JAG1, JAKMIP1, JAKMIP3, JARID2, JHY, JMY, JPH1, JPH2, JPH3, KALRN, KASH5, KATNA1, KATNAL1, KBTBD7, KBTBD8, KCNA2, KCNA7, KCNB2, KCNE2, KCNE4, KCNG4, KCNH1, KCNH5, KCNH7, KCNH8, KCNIP4, KCNJ12, KCNJ6, KCNK16, KCNK18, KCNK5, KCNK9, KCNN2, KCNQ2, KCNQ3, KCNV2, KCTD16, KCTD5, KDF1, KDM1B, KDM4D, KHDC3L, KHDRBS3, KIAA0319, KIAA1549L, KIAA1671, KIAA2012, KIF14, KIF15, KIF18A, KIF19, KIF20A, KIF20B, KIF23, KIF26B, KIF2C, KIF3A, KIF4A, KIF4B, KIF6, KIFC3, KIT, KLF11, KLF14, KLHDC7A, KLHDC9, KLHL1, KLHL18, KLHL20, KLHL26, KLHL32, KLHL7, KLRG1, KMT2C, KNCN, KNL1, KNSTRN, KPNA7, KRT16, KRT23, KRT36, KRTAP10-1, KRTAP10-3, KRTAP19-8, KSR2, LAD1, LAGE3, LAMB4, LAMP3, LARP7, LBX1, LCA5L, LDHAL6A, LDHC, LEF1, LEO1, LGI2, LGMN, LHFPL3, LHX1, LHX2, LHX5, LHX8, LHX9, LIMA1, LIN28A, LIN28B, LIN52, LIN9, LINC02210-CRHR1, LINGO1, LIX1, LLGL2, LMBRD1, LMO1, LMO3, LMO7, LMOD2, LMOD3, LMX1B, LOXHD1, LOXL1, LPAR1, LRATD2, LRCH1, LRP1B, LRP2, LRP6, LRRC17, LRRC3B, LRRC4, LRRC49, LRRC4C, LRRC7, LRRIQ1, LRRK1, LRRN4, LRRTM4, LSM11, LUZP2, LY6K, LYAR, LYPD1, LYPD4, LYPD6, LYPD6B, LYPLAL1, M1AP, MAB21L2, MACC1, MAD2L1, MAEL, MAFA, MAGEB1, MAGEB16, MAGOH, MAJIN, MAK, MAL2, MALRD1, MAN1C1, MAP1LC3C, MAP2K1, MAP2K6, MAP3K7CL, MAP4K1, MAP7D2, MAP9, MAPK4, MAPT, MAS1, MAST4, MASTL, MB21D2, MBD4, MBIP, MBL2, MBP, MCM10, MCM2, MCM3, MCM9, MCOLN2, MCTP1, MCTP2, MDGA2, MDH1B, MED10, MED11, MED12L, MED20, MED21, MED27, MED30, MEGF11, MEI1, MEI4, MEIKIN, MEIOSIN, MELK, MESP1, MEST, METTL21A, METTL25, METTL9, MFAP3L, MGAM2, MGAT5B, MGST2, MIA2, MICAL2, MID1, MIOX, MIS18A, MISO1, MISP3, MITD1, MITF, MIXL1, MLLT11, MMAA, MMP26, MMS22L, MND1, MNS1, MOS, MPP2, MPP4, MPP7, MPPED1, MPZL3, MRC1, MRE11, MRGPRF, MROH2A, MRPL18, MRPL44, MRPS31, MRPS9, MSH2, MSH3, MSRA, MSX1, MSX2, MT1G, MT1H, MT1HL1, MTERF3, MTF2, MTFR2, MTMR3, MTPAP, MTRES1, MTRFR, MTUS1, MTUS2, MUC13, MUC16, MUC17, MUC3A, MUC5AC, MUSK, MXD1, MYBPC1, MYBPC2, MYF6, MYH13, MYH14, MYH15, MYH4, MYH7, MYH8, MYLIP, MYLK, MYO1H, MYO3A, MYO3B, MYOC, MYOCD, MYOM2, MYT1, MYT1L, MYZAP, NAA11, NAA35, NAE1, NAGPA, NALCN, NANOS1, NAP1L1, NARS2, NASP, NAT2, NAV3, NCAPH, NCKAP5, NDC80, NDE1, NDUFA6, NDUFAB1, NEB, NECAP2, NEDD1, NEDD4L, NEFL, NEFM, NEIL3, NEK1, NEK2, NEK5, NELL1, NEUROG1, NFATC1, NFKBIA, NFRKB, NFU1, NFXL1, NGB, NGDN, NHSL1, NKAIN2, NKD1, NKD2, NKX1-2, NKX3-1, NLGN1, NLRP11, NLRP12, NLRP13, NLRP14, NLRP2, NLRP4, NLRP5, NLRP7, NLRP8, NLRP9, NME7, NMNAT3, NOAZFP, NOC3L, NODAL, NOL4, NOP10, NOS1AP, NPAS3, NPAT, NPC1, NPFFR2, NPL, NPM2, NPM3, NPSR1, NR2E1, NR3C2, NR6A1, NRAP, NRG1, NRG3, NRG4, NRXN1, NSD2, NSL1, NSMCE2, NSMCE4A, NTHL1, NTM, NTN1, NTRK2, NTRK3, NUDCD1, NUDCD2, NUDT11, NUDT7, NUF2, NUFIP1, NUP107, NUP133, NUP35, NUP37, NUSAP1, NWD2, NXPH1, NYAP2, OARD1, OAT, OBI1, OCA2, OCM, OCM2, ODAD4, ODC1, OFD1, OIP5, OLFM4, OLFML1, OLIG1, ONECUT1, OOEP, OOSP2, OPALIN, OPCML, OPRM1, OR14C36, OR1E1, OR1E2, OR1N1, OR2AG2, OR2AJ1, OR2D2, OR2L13, OR2M3, OR2M7, OR2T10, OR2T4, OR2V1, OR3A1, OR4D10, OR51B6, OR51E1, OR51I2, OR52D1, OR52E6, OR52K2, OR5A1, OR5P3, OR6A2, OR7D4, OR7E24, OR8G1, OR8G5, OR9Q1, ORC1, ORC5, ORC6, OSBPL10, OSBPL3, OSR2, OTOA, OTOGL, OTUD3, OTUD7A, OTX2, OVCH1, OVCH2, OXT, P2RX5, PABPN1L, PACC1, PADI6, PAG1, PAGE4, PAIP1, PAK1IP1, PALB2, PALM2AKAP2, PAPSS1, PARD6G, PARL, PARP12, PARP16, PARPBP, PARS2, PARVG, PASK, PATJ, PATL2, PAX9, PAXIP1, PBK, PCARE, PCBP1, PCDH11X, PCDH11Y, PCDH15, PCDHAC1, PCDHB1, PCGF1, PCGF6, PCID2, PCLO, PCNA, PCP4L1, PCSK2, PDCD2L, PDCD5, PDCL, PDCL3, PDE1A, PDE1C, PDE3A, PDE6C, PDE7A, PDE8B, PDE9A, PDGFRL, PDPN, PDZK1, PEBP4, PECR, PER2, PEX12, PEX3, PGA3, PGCKA1, PGPEP1L, PHACTR3, PHF13, PHF14, PHF7, PHOSPHO2, PIERCE2, PITHD1, PIWIL1, PIWIL2, PIWIL3, PKD1L3, PKHD1, PKHD1L1, PKMYT1, PLA2G12B, PLA2G4C, PLA2G4F, PLAC1, PLAG1, PLCE1, PLCG2, PLCH1, PLCH2, PLCZ1, PLD5, PLEKHB1, PLEKHG7, PLG, PLIN5, PLK1, PLK3, PLPP4, PLPPR1, PLSCR2, PLXDC1, PLXNA4, PMS1, PNLDC1, PNLIPRP1, PNPLA4, POC5, POFUT3, POLB, POLD3, POLE2, POLG2, POLQ, POLR1D, POLR1F, POLR1H, POLR2J, POLR2M, POLR3G, POLR3GL, POMZP3, PON1, PON3, POTEG, POU2AF2, POU2F1, POU3F2, POU4F1, POU5F1, POU5F1B, POU6F2, PPEF1, PPFIA1, PPFIA2, PPFIBP2, PPIH, PPP1R12A, PPP1R14C, PPP1R35, PPP1R3C, PPP1R3D, PPP2R2B, PPP2R2C, PPP2R5C, PPP4R4, PPT2, PPWD1, PPY, PRAP1, PRC1, PRDM10, PRELID2, PREX1, PRG3, PRIM2, PRKCG, PRKCQ, PRKG1, PRKG2, PRL, PRLH, PRLHR, PROSER1, PROSER2, PRPF40A, PRR15, PRR16, PRR32, PRR5L, PRSS2, PRSS21, PRSS33, PRTG, PSMA2, PSMA3, PSMA5, PSMA7, PSMA8, PSMG1, PSORS1C2, PSRC1, PSTPIP1, PTF1A, PTGDR2, PTGES3, PTH1R, PTH2R, PTN, PTPN2, PTPN3, PTPRR, PTTG1, PTTG2, PWP1, PXK, QDPR, RAB25, RAB27B, RAB3A, RAC2, RAD51, RAD51AP1, RAD54B, RAD9B, RADIL, RAE1, RAG2, RAI14, RALYL, RAMAC, RARB, RASA3, RASEF, RASGRF1, RASGRF2, RASGRP1, RASGRP3, RASL10A, RASSF5, RAX2, RBBP7, RBFOX3, RBM11, RBM38, RBM44, RBM46, RBM4B, RBMX2, RBPMS, RBPMS2, RCBTB2, RDH10, RDH12, REC114, REDIC1, RELL1, RELN, RERG, RERGL, RESP18, REV1, REXO2, RFESD, RFFL, RFPL2, RFPL3, RFPL4A, RFX4, RGMA, RGS16, RGS2, RGS22, RGS6, RHEBL1, RHPN2, RIBC1, RIBC2, RIIAD1, RIMBP2, RIMKLA, RIOK1, RIOK2, RIOX2, RIPOR2, RIPOR3, RIT2, RLIG1, RLN1, RMC1, RMI1, RND1, RNF114, RNF125, RNF135, RNF138, RNF144B, RNF148, RNF157, RNF17, RNF20, RNF212, RNF34, RNF38, ROPN1L, ROS1, RPA1, RPA3, RPA4, RPH3A, RPIA, RPL26L1, RPL29, RPL36, RPS13, RPS6KA5, RPS6KL1, RRM2, RS1, RSPH1, RSPH10B, RSPH10B2, RSPH4A, RSPO2, RTKN2, RTN4IP1, RTN4R, RTP1, RTRAF, RTTN, RUMY1, RUMY2, RUMY3, RUMY4, RUNDC3B, RUNX1T1, RYR1, S100Z, SAA1, SACK1E, SACK1F, SACM1L, SALL3, SALL4, SAMD1, SAMD12, SAP30, SASS6, SAV1, SAXO1, SAXO6, SAYSD1, SBK3, SCAND3, SCAPER, SCARA5, SCEL, SCGB2B2, SCGB3A2, SCIN, SCN1A, SCN8A, SDCCAG8, SDR42E1, SDS, SEC14L6, SEC22A, SEMA3D, SEMA3E, SENP8, SEPHS1, SERHL2, SERPINB5, SERPINF1, SERPINI2, SESTD1, SF3A3, SF3B6, SFMBT1, SGCZ, SGO1, SGO2, SH2D4A, SH2D4B, SH3BGRL2, SH3GL2, SH3GL3, SH3KBP1, SH3TC2, SHD, SHISA8, SHISA9, SHLD1, SHOC1, SIAH1, SIAH3, SIGLEC10, SIN3A, SIVA1, SIX1, SIX4, SKA1, SKA3, SKAP2, SKOR1, SKP1, SKP2, SLBP, SLC12A5, SLC13A4, SLC14A1, SLC14A2, SLC16A10, SLC17A8, SLC1A6, SLC22A2, SLC22A8, SLC24A2, SLC25A21, SLC25A31, SLC25A42, SLC25A48, SLC26A8, SLC27A2, SLC27A6, SLC29A1, SLC30A10, SLC30A3, SLC30A8, SLC35A1, SLC35B1, SLC35F3, SLC35F4, SLC35G1, SLC38A8, SLC38A9, SLC39A12, SLC3A1, SLC43A2, SLC45A3, SLC4A7, SLC5A11, SLC5A12, SLC5A5, SLC60A1, SLC66A3, SLC6A11, SLC6A16, SLC6A20, SLC6A5, SLC6A7, SLC7A14, SLC7A7, SLC7A9, SLC8A1, SLC8A2, SLCO1A2, SLCO1B1, SLCO4A1, SLF1, SLIT3, SLN, SMAD1, SMC1B, SMC2, SMC3, SMKR1, SMPD3, SNAP91, SNAPC1, SNCAIP, SNCB, SNRPE, SNX24, SNX25, SNX5, SOCS2, SOHLH1, SOHLH2, SORCS1, SORCS3, SOST, SOSTDC1, SOX1, SOX13, SOX15, SOX30, SOX7, SPAG16, SPAG6, SPANXN2, SPANXN3, SPATA16, SPATA2, SPATA22, SPATA3, SPATA31F3, SPATA4, SPATA6L, SPATA9, SPDL1, SPDYC, SPECC1, SPINK2, SPINK5, SPINK8, SPMAP2, SPMIP2, SPMIP5, SPMIP9, SPO11, SPOCK1, SPOCK3, SPON1, SPSB4, SPTB, SQOR, SREK1IP1, SRRM4, SRSF12, SS18L2, SSMEM1, ST14, STAB2, STAG3, STIL, STK31, STK32B, STOML3, STOX1, STPG1, STPG2, STRA8, STRC, STX6, STX8, STXBP6, SUGCT, SULT2B1, SUSD3, SV2B, SVEP1, SVOPL, SYCE1, SYCE3, SYCP2, SYCP2L, SYCP3, SYN2, SYN3, SYNE1, SYNE2, SYNM, SYT1, SYT16, SYT17, SYT2, SYT9, SYTL2, SYTL3, TAC1, TACC2, TACC3, TACR3, TADA1, TADA2A, TAF12, TAF1A, TAF3, TAF4B, TAF5, TAFA4, TAFA5, TAMM41, TAOK3, TARBP1, TAT, TAX1BP1, TBC1D31, TBC1D7, TBCC, TBP, TBPL1, TBPL2, TBX20, TBX5, TC2N, TCEANC, TCERG1L, TCF15, TCF7, TCL1A, TCL1B, TCOF1, TCP11, TDP1, TDRD1, TDRD15, TDRD5, TDRD6, TDRD7, TECTA, TEK, TENM2, TENT4A, TENT4B, TENT5B, TENT5C, TENT5D, TERB1, TERB2, TERT, TESC, TESMIN, TEX101, TEX14, TEX15, TEX19, TEX9, TFAP2B, TFAP2D, TFCP2L1, TGIF2LX, TGM7, TH, THAP1, THAP10, THEMIS, THOC3, THOC7, THRB, THRSP, THSD4, THSD7A, THYN1, TIAM1, TICRR, TIFA, TIGIT, TIMD4, TJAP1, TJP3, TLE2, TLE6, TLL1, TLN2, TLX2, TM2D3, TMC2, TMC3, TMC5, TMCC1, TMCC2, TMEFF2, TMEM108, TMEM109, TMEM126A, TMEM131L, TMEM132D, TMEM14A, TMEM14B, TMEM150A, TMEM150B, TMEM163, TMEM169, TMEM171, TMEM178B, TMEM179, TMEM232, TMEM252, TMEM266, TMEM40, TMEM51, TMEM60, TMEM61, TMEM69, TMEM74, TMEM80, TMEM82, TMOD1, TMOD2, TMPRSS15, TNN, TNNC1, TNNI1, TNNT2, TNRC6B, TOGARAM2, TOMM7, TOP2A, TOPAZ1, TOPORS, TOR2A, TOX, TP53TG3D, TP63, TPD52, TPH2, TPK1, TPM1, TPO, TPRG1, TPTE, TPX2, TRAFD1, TRAK1, TRARG1, TRHDE, TRIM33, TRIM36, TRIM42, TRIM50, TRIM59, TRIM6, TRIM60, TRIM61, TRIM62, TRIM71, TRIM77, TRIP13, TRMT11, TRMT112, TRMT44, TROAP, TRPA1, TRPC7, TRPV4, TRPV6, TSG101, TSGA10, TSPAN15, TSPAN16, TSPAN18, TSPAN5, TSPAN7, TSPEAR, TSTD2, TTC23L, TTC24, TTC29, TTC5, TTC6, TTF1, TTF2, TTK, TTLL9, TTYH2, TUBA1C, TUBA4A, TUBA4B, TUBAL3, TUBB8, TUBD1, TUBG1, TUBG2, TUBGCP3, TULP3, TWIST1, TXLNB, TXNDC17, TYMS, TYW1B, UBAC1, UBB, UBE2C, UBE2G1, UBE2Q2, UBE2T, UBE2U, UCHL1, UCMA, UGT2A1, UGT8, UHRF1, UHRF2, ULK4, UMODL1, UNC13C, UNC79, UNC93A, UNG, UNKL, UPB1, UPF3B, UPP2, USH2A, USP1, USP2, USP43, USP44, UTP14A, UTS2B, UXS1, VAV3, VIPR2, VPS72, VRK1, VRTN, VTCN1, VWA3A, VWA3B, VWA5A, WDCP, WDFY1, WDR20, WDR41, WDR49, WDR53, WDR62, WDR72, WDR75, WDR76, WDR87, WDR93, WEE2, WFDC10A, WFDC2, WFDC8, WIF1, WIPF2, WRAP73, WSCD1, WSCD2, WWOX, XCR1, XIRP2, XKR9, YARS2, YBX2, YEATS4, YPEL1, YPEL5, YTHDF1, ZAR1, ZAR1L, ZBBX, ZBTB2, ZBTB39, ZBTB43, ZBTB49, ZBTB8B, ZC3H18, ZC3H8, ZCCHC2, ZCCHC7, ZCRB1, ZCWPW1, ZCWPW2, ZDHHC7, ZFAND2A, ZFP69, ZFP82, ZFPM2, ZFR2, ZFYVE21, ZHX1-C8orf76, ZHX3, ZIC2, ZIC3, ZIK1, ZIM2, ZMYND12, ZMYND8, ZNF136, ZNF143, ZNF155, ZNF200, ZNF214, ZNF215, ZNF256, ZNF267, ZNF280B, ZNF280C, ZNF3, ZNF385D, ZNF397, ZNF407, ZNF425, ZNF438, ZNF443, ZNF449, ZNF461, ZNF483, ZNF501, ZNF502, ZNF530, ZNF534, ZNF540, ZNF556, ZNF560, ZNF570, ZNF574, ZNF610, ZNF618, ZNF648, ZNF652, ZNF677, ZNF682, ZNF689, ZNF695, ZNF716, ZNF732, ZNF738, ZNF77, ZNF772, ZNF799, ZNF804B, ZNF805, ZNF821, ZNF835, ZNF892, ZNF90, ZNF93, ZNHIT3, ZP1, ZP2, ZP3, ZP4, ZPBP, ZPBP2, ZPLD1, ZSCAN2, ZSCAN21, ZSWIM2, ZSWIM3, ZSWIM7, ZWINT, ZYG11A

Column: 41598_2018_20727_MOESM7_ESM.xls-eQTL_linked_lncRNA_mRNA_pairs-Unnamed_4
Caption: Dataset 5
Genes (708): A2ML1, ABCA12, ABHD3, ACKR4, ACVR2A, ADAD2, ADAMTS18, ADCY5, ADD3, ADGRG6, AFG2A, AGMO, AKAP6, ALKBH2, ALOXE3, AMBP, ANAPC10, ANK3, ANKRD33B, ANKRD34C, ANKRD37, ANLN, ANO3, ARHGAP26, ARHGEF26, ARHGEF33, ARL4D, ASAP2, ATAD5, ATOSA, ATP2C2, B4GALT6, BAALC, BACH1, BAIAP2, BANK1, BANP, BCL2L10, BCO1, BEAN1, BICDL1, BLK, BLM, BRCA1, BRPF1, BTBD10, BUB1B, BUD13, C15orf61, C16orf46, C19orf38, C1orf53, C3orf49, C3orf80, C5orf34, C8orf34, CABYR, CADPS, CALB1, CALCR, CALML4, CAMLG, CAVIN2, CCDC148, CCDC15, CCDC171, CCDC34, CCDC60, CCK, CCNB2, CCNE2, CCP110, CCSAP, CD38, CDC6, CDCA2, CDH1, CDH17, CDH3, CDK2AP2, CDK5R2, CDKL4, CDS1, CENPE, CENPM, CENPS, CENPU, CENPW, CEP128, CEP152, CEP43, CERKL, CFAP161, CFAP184, CFAP210, CFAP47, CFAP54, CFAP65, CFAP73, CFAP96, CFTR, CGAS, CHD7, CHEK1, CIDEC, CIT, CKAP2L, CLMB, CLMN, CLPTM1L, CNBD1, CNDP1, CNKSR2, CNN1, CNOT11, CNOT2, CNRIP1, CNTNAP4, CNTRL, COCH, COG5, COL12A1, COXFA4L3, CPNE9, CPS1, CPXM2, CRABP1, CRISPLD1, CRPPA, CSRP2, CSRP3, CTNND2, CTSV, CUX2, CXXC4, CYP2C18, DAND5, DCHS2, DCLK2, DDIAS, DDX10, DDX25, DDX43, DDX54, DEPDC1B, DEPDC7, DET1, DGKI, DIRAS2, DKK2, DMBT1, DMRTA1, DNAH9, DPF3, DRC10, DUS4L, DUSP10, DUSP19, DYNLRB2, DZIP1, E2F8, EBF1, EBF2, EDA, EEPD1, EFCAB10, EFHC2, EFNA5, EID3, EIF2A, ELK3, ELMO1, EMC8, ENPP2, ENTREP1, EOMES, EPAS1, EPCAM, EPN1, ERBB4, ERG, ERI1, ERO1B, ESRP1, ETFA, ETNPPL, EXOSC7, EYA1, EZHIP, F11, FAM111B, FAM117A, FAM135B, FAM13A, FAM149A, FAM151B, FAM167A, FAM169A, FAM174B, FAM180A, FAM181B, FAM228A, FAM24B, FAM81A, FANCD2, FANCM, FAXC, FBP2, FBXL13, FBXL22, FBXO15, FBXO45, FER1L6, FEZF2, FGD6, FGF14, FGF9, FGFR2, FHL5, FLYWCH2, FMO2, FRMD3, FSIP2, GABRG3, GABRP, GAD1, GAS2L3, GCA, GDAP1, GDF9, GGACT, GINS3, GKAP1, GLCCI1, GNA11, GNG2, GNPTG, GPM6A, GPR137B, GPR19, GPR22, GRB7, GRHL2, GRIA1, GRIK4, GRTP1, GSC, GSDME, GTSF1L, GUCY1A1, GYG1, H1-4, HAP1, HAS3, HASPIN, HAUS4, HBQ1, HDAC9, HDGFL1, HENMT1, HHAT, HMGXB4, HMMR, HNF1A, HOOK1, HOXA1, HOXA2, HOXA4, HOXD1, HOXD8, HROB, HS6ST3, HSPA4L, HSPBAP1, HYLS1, IER3IP1, IGFLR1, IGSF10, IL1RAPL1, IL2RA, IL40, INSC, INTS8, IQCH, IQCJ, IRAG1, IRAK1BP1, IRAK2, IRF8, IRX4, ITGA4, ITGA8, ITGAE, ITGBL1, ITIH2, IWS1, JMY, JPH1, JPH2, JPH3, KALRN, KASH5, KBTBD7, KCNA2, KCNB2, KCNG4, KCNH7, KCNJ12, KCNN2, KCNV2, KHDC3L, KHDRBS3, KIAA1549L, KIF18A, KIF19, KIF23, KIF2C, KIF3A, KIFC3, KLHL32, KPNA7, KRT23, KRT36, LAD1, LARP7, LDHAL6A, LEF1, LEO1, LHFPL3, LINGO1, LIX1, LMO1, LMO7, LOXHD1, LOXL1, LPAR1, LRATD2, LRP6, LRRC17, LRRC49, LRRC4C, LRRN4, LSM11, LY6K, LYPLAL1, MAB21L2, MACC1, MAL2, MAN1C1, MAP2K6, MAP3K7CL, MAP9, MARCHF11, MAST4, MBIP, MBP, MCTP2, MDGA2, MED12L, MESP1, MEST, METTL21A, METTL9, MGAT5B, MGST2, MID1, MIOX, MIS18A, MMAA, MMS22L, MND1, MPP2, MRPS9, MSRA, MSX1, MTERF3, MTMR3, MTUS1, MUSK, MXD1, MYBPC2, MYF6, MYH13, MYH7, MYLK, MYO1H, MYOCD, MYOM2, MYZAP, NAA11, NAGPA, NALCN, NAP1L1, NASP, NAV3, NEB, NEDD1, NEDD4L, NEFM, NEIL3, NFATC1, NFKBIA, NKX3-1, NLRP14, NLRP8, NOAZFP, NOC3L, NPL, NPSR1, NR3C2, NR6A1, NRG4, NRXN1, NSMCE2, NTHL1, NTM, NTN1, NTRK2, NTRK3, NUDCD2, NUDT11, NUDT7, NUP107, NUP35, NWD2, OAT, OCM, ODAD4, ODC1, OLFML1, OOEP, OR2AJ1, OR2L13, OR3A1, OR51E1, OR5P3, OR8G5, ORC5, ORC6, OTX2, OVCH1, OVCH2, P2RX5, PABPN1L, PAPSS1, PARD6G, PARS2, PATL2, PAX9, PBK, PCBP1, PDCD2L, PDCL, PDCL3, PDE1A, PDE3A, PDE9A, PDGFRL, PEX3, PHACTR3, PHF14, PKMYT1, PLCG2, PLK1, PLSCR2, PLXDC1, PLXNA4, POLR1F, POU3F2, POU5F1B, PPFIA1, PPFIBP2, PPP1R12A, PPP1R3D, PPY, PRC1, PRELID2, PRKCQ, PRL, PROSER2, PRR15, PRR16, PRSS21, PRSS33, PSMA2, PSMA3, PSMA8, PTN, PTPRR, PWP1, RAB27B, RAD54B, RADIL, RALYL, RARB, RASGRP1, RASGRP3, RBBP7, RBM44, RBM46, RELL1, RELN, RERG, RFESD, RFPL3, RGMA, RGS16, RGS2, RGS6, RIMBP2, RIMKLA, RIOK2, RIT2, RMI1, RND1, RNF125, RNF138, RNF34, ROPN1L, RPH3A, RPL26L1, RSPH10B, RSPH10B2, RTP1, RTRAF, RTTN, RUNX1T1, RYR1, SAA1, SALL3, SALL4, SAMD12, SASS6, SAXO6, SBK3, SCIN, SCN8A, SDCCAG8, SDR42E1, SDS, SEC14L6, SERPINB5, SERPINI2, SIN3A, SKA3, SKOR1, SKP1, SKP2, SLC13A4, SLC14A1, SLC14A2, SLC25A21, SLC25A31, SLC25A48, SLC27A2, SLC30A8, SLC35B1, SLC3A1, SLC4A7, SLC5A12, SLC66A3, SLC6A16, SLC7A14, SLC8A1, SLIT3, SMAD1, SMC2, SMC3, SMPD3, SNCAIP, SNX25, SOCS2, SORCS1, SORCS3, SOST, SOX15, SOX7, SPAG16, SPATA22, SQOR, SRRM4, SS18L2, ST14, STAB2, STK32B, STOML3, STRA8, STX6, STXBP6, SVEP1, SYCP3, SYNE2, SYT1, SYT17, SYT9, TACR3, TAF1A, TAF3, TAF4B, TAFA5, TAT, TBC1D31, TBPL1, TBX20, TCF7, TDRD5, TDRD7, TENT4A, TERB2, TESC, TESMIN, TEX14, THOC7, THRB, THSD4, THSD7A, TICRR, TIFA, TIMD4, TLN2, TMC3, TMC5, TMEM108, TMEM109, TMEM171, TMEM179, TMEM252, TMEM266, TMEM40, TMEM61, TMOD1, TMOD2, TNNI1, TOP2A, TP53TG3D, TP63, TPM1, TPO, TPX2, TRAFD1, TRHDE, TRIM36, TRIM6, TRIP13, TRPA1, TRPC7, TSG101, TSPAN16, TSPEAR, TTYH2, TUBA1C, TUBA4A, TUBA4B, TUBAL3, TWIST1, UBE2C, UBE2G1, UBE2Q2, UHRF2, UNKL, USP2, USP43, USP44, VAV3, VRK1, VWA3A, VWA5A, WDCP, WDFY1, WDR49, WDR87, WEE2, WFDC2, WIF1, WIPF2, WSCD2, WWOX, XIRP2, ZBTB49, ZC3H18, ZCWPW2, ZFPM2, ZIC2, ZIK1, ZIM2, ZNF136, ZNF200, ZNF214, ZNF215, ZNF267, ZNF3, ZNF385D, ZNF407, ZNF483, ZNF530, ZNF570, ZNF574, ZNF618, ZNF652, ZNF695, ZNF732, ZNF77, ZNF804B, ZNF805, ZNF821, ZNF835, ZNF90, ZSCAN2
